Paper: PMC10763245
Gene lists read by software from the paper's tables and supplementary files (Rummagene). Names were converted to human gene symbols, whatever the organism studied; row order is not kept.

Column: fendo-14-1279570.nxml--LV_function_parameters
Caption: 0.1535, and -0.03 (95% CI: -0.12, 0.06; z = -0.71, p = 0.4799) ( **Table 3**)  Results of pooled analyses on LV parametersHRSBPDBPEDDESDIVSTLVPWTDGLSGCS
Genes (5): DBP, ESD, GLS, HR, UBR5
